Paper: PMC7477016 (part 1 of 2)
Gene lists read by software from the paper's tables and supplementary files (Rummagene). Names were converted to human gene symbols, whatever the organism studied; row order is not kept.

Column: main.nxml--Gene
Caption: each gene (Table S11). From this we identified a set of top ranked genes (**Table 2**)  Top-Ranked Extreme Signatures that Are Highly Differentiated between the Lugbara and Basoga PopulationsNEK4COLQUVRAGFAM3CMGAT4CATP10BTENM2SMIM4DGAT2C5orf30HACL1GNL3CYP2C8ATP5G3PDLIM1WDR3POLR2FTEX22C10orf129DUSP7
Genes (20): ACSM6, ATP10B, ATP5MC3, COLQ, CYP2C8, DGAT2, DUSP7, FAM3C, GNL3, HACL1, MACIR, MGAT4C, NEK4, PDLIM1, POLR2F, TENM2, TEX22, UQCC5, UVRAG, WDR3

Column: mmc2.xlsx-Table_S8-Ensembl_Gene_ID
Caption: rehh3 software for which we observed a normal distribution of the absolute iHS values (**Figure S9**)  Data S1. Tables S6–S11
Genes (1745): A1CF, AADACL4, AAR2, ABCA13, ABCB11, ABCC11, ABCC12, ABCC9, ABCF3, ABCG1, ABCG2, ABHD12B, ABHD14A-ACY1, ABHD6, ABI3BP, ABLIM2, ACAD10, ACAP2, ACER1, ACHE, ACKR3, ACKR5, ACLY, ACSM6, ACTBL2, ACTL8, ACTR3C, ACTRT3, ACVR1B, ACVR1C, ACVRL1, ACY3, ADAM12, ADAM22, ADAM28, ADAMDEC1, ADAMTS12, ADCY1, ADCY8, ADD2, ADGRA2, ADGRB3, ADGRE1, ADGRG7, ADI1, ADORA2A, ADRB1, ADRB3, AEBP2, AFAP1L2, AGPAT4, AGR2, AHNAK2, AHRR, AICDA, AIMP1, AK2, AKAP13, AKAP6, AKAP8, AKR1C1, ALCAM, ALDH3A2, ALDH5A1, ALKAL1, ALOX5AP, ALPI, ALX1, AMER3, ANAPC2, ANGPTL7, ANKFN1, ANKIB1, ANKRD2, ANKRD30B, ANKRD36, ANKRD36C, ANKRD54, ANO3, ANO5, ANO6, ANTXR2, ANXA10, ANXA2, AOC1, AP3D1, AP5M1, APBA1, APOBEC4, APOL2, APOL4, APOL6, ARAP2, ARAP3, ARFGEF1, ARFGEF2, ARFGEF3, ARHGAP15, ARHGAP20, ARHGAP24, ARHGAP28, ARHGAP8, ARHGDIA, ARHGEF3, ARID3B, ARL9, ARMC1, ARMH1, ARMH4, ARRDC2, AS3MT, ASAH2B, ASB18, ASGR2, ASNS, ASXL2, ATAD2B, ATF2, ATL1, ATL3, ATP10B, ATP5MC3, ATP6V1G1, ATRNL1, AUTS2, AVPI1, AZGP1, AZI2, AZIN1, AZIN2, B2M, B3GALNT1, B3GALT1, B3GAT1, BAG4, BANK1, BBOF1, BDP1, BEND4, BEND5, BET1L, BICC1, BLM, BLNK, BLOC1S2, BMPER, BOK, BPNT2, BRD9, BRF2, BRINP1, BRIP1, BTBD16, BTBD6, BTC, BTN2A2, C10orf88, C12orf56, C18orf21, C18orf63, C19orf73, C1QTNF1, C1QTNF2, C1QTNF9B, C1orf115, C1orf159, C22orf23, C2CD3, C2CD4A, C2CD5, C2orf15, C3orf80, C4orf33, C4orf36, C4orf46, C8orf90, C9orf85, CAAP1, CACNA2D3, CAGE1, CALCA, CALHM6, CAMK2N2, CANT1, CAP1, CAPN11, CAPN3, CAPN8, CAPRIN1, CAPZA1, CARD11, CARTPT, CATSPERB, CATSPERE, CATSPERG, CAVIN4, CBLIF, CBLN1, CBLN2, CBLN4, CCDC125, CCDC169, CCDC169-SOHLH2, CCDC177, CCDC179, CCDC185, CCDC59, CCDC66, CCDC7, CCDC91, CCK, CCKAR, CCL25, CCNF, CCNT1, CCR6, CCSER1, CD101, CD109, CD160, CD300A, CD300LG, CD46, CD48, CD53, CD80, CDH12, CDH2, CDH20, CDH22, CDH23, CDH7, CDH8, CDH9, CDK12, CDK5R2, CDK6, CDNF, CEACAM18, CEACAM3, CELF5, CELSR1, CEMIP2, CENPL, CENPW, CEP128, CEP162, CERCAM, CERKL, CERS3, CFAP126, CFAP161, CFAP20DC, CFAP298, CFAP97D1, CFH, CFHR3, CGRRF1, CHEK2, CHMP4B, CHORDC1, CHRM1, CHRM3, CHST3, CHSY1, CIT, CKAP2, CKMT1A, CLASP1, CLBA1, CLCN6, CLDN17, CLEC10A, CLEC18C, CLEC6A, CLK3, CLMN, CLMP, CLN8, CLSTN2, CMC1, CNFN, CNMD, CNNM2, CNTN2, CNTN6, CNTNAP3, CNTNAP5, COA5, COCH, COL12A1, COL1A2, COL25A1, COLQ, COPG1, COPS5, COPS7A, COQ8A, CORO2A, CORO2B, COX20, COX7B2, COX7C, CPA6, CPLX3, CPNE1, CPNE7, CPPED1, CPT1A, CPZ, CRACD, CREG1, CRLF3, CRLS1, CRPPA, CRYGS, CSK, CSMD1, CSMD3, CST5, CST7, CTDP1, CTDSPL, CTDSPL2, CUL2, CUX2, CUZD1, CWH43, CYB5A, CYBC1, CYFIP2, CYP19A1, CYP1A1, CYP1A2, CYP2C19, CYP2C8, CYP8B1, DAPK2, DCAF10, DCAF4L1, DCAF5, DCC, DCLK1, DCTN4, DCUN1D4, DCUN1D5, DDHD2, DDI1, DDO, DDX11, DDX19A, DDX6, DDX60, DEFB108B, DEFB130B, DERA, DESI2, DGAT2, DHRS7C, DHRS9, DHX8, DHX9, DIAPH3, DIO3, DKK2, DKKL1, DLEU7, DLGAP4, DLX5, DMRTA1, DNAAF5, DNAJB12, DNAJB6, DNAJC15, DNAJC9, DNM1L, DNMBP, DNMT1, DNPEP, DOCK1, DOCK9, DOK5, DOK6, DOK7, DOT1L, DPP3, DPP6, DPYSL3, DRC11, DSEL, DSG1, DST, DTNA, DTWD1, DUOX2, DUSP22, DUSP3, DUSP7, DUSP8, DYNC1I2, DYNC2H1, DZIP1, EAF1, ECD, ECEL1, ECHDC3, ECM1, ECSIT, EDN3, EEF1B2, EEF1E1, EEIG2, EFCAB6, EFHB, EFR3A, EGLN3, EHD3, EHHADH, EIF1, EIF3G, EIF3J, EIF3L, EIF4E, EIF4EBP1, EIF5A2, EIF5AL1, ELAVL2, ELMOD2, ELN, ELOVL5, EMB, ENGASE, ENPP5, ENPP6, ENTPD5, ENTR1, ENTREP1, ENTREP2, EPB41L4A, EPG5, EPHA6, EPHA7, EPHB6, ERBB2, ERCC4, EREG, ERH, ERICH6, ERP29, ERVMER34-1, ESF1, ETFBKMT, ETFDH, ETNK1, ETNPPL, ETV4, EVA1C, EXOC2, EXOSC10, EXOSC3, EXT1, EYA1, F11R, FABP2, FADS3, FAM114A1, FAM133B, FAM13A, FAM149B1, FAM153A, FAM162A, FAM168B, FAM209B, FAM219B, FAM3C, FAM81B, FAM90A1, FANK1, FAP, FARP1, FBXL2, FBXL7, FBXO28, FBXO42, FBXO47, FBXW2, FDX1, FERMT2, FERRY3, FEZ1, FGD2, FGD3, FGD5, FGF23, FGF6, FGF7, FGGY, FHAD1, FHOD3, FIBIN, FILIP1L, FIS1, FITM2, FJX1, FKBP5, FKBP9, FLG, FLG2, FLNB, FLRT2, FNDC9, FOXD4L1, FOXE1, FOXI2, FOXK1, FOXN2, FOXP2, FREY1, FRG1, FSD1, FSHR, FSIP1, FSTL5, FTCDNL1, FXR1, FYTTD1, GAB2, GABBR2, GABRA1, GABRA4, GABRB1, GABRG2, GADL1, GALNS, GALNT14, GALNT15, GALNT16, GALNT9, GALNTL6, GAP43, GARIN3, GARIN6, GAS2L3, GASK1A, GCA, GCC2, GCGR, GCSH, GDA, GDAP1L1, GDAP2, GFI1, GFPT2, GFRA4, GGACT, GGT5, GIMAP4, GIN1, GIT2, GJA3, GJD4, GLI2, GLIPR1, GLIPR1L2, GLP1R, GLYATL2, GMFB, GMNC, GNA12, GNA13, GNL3, GOLGA7, GOLGB1, GOLIM4, GOLM2, GPAM, GPC5, GPHRA, GPLD1, GPM6A, GPR139, GPR148, GPR17, GPR180, GPRC5C, GRIA1, GRIK2, GRIK3, GRIK5, GRIN1, GRTP1, GSDMD, GSTA1, GSTA5, GTF3C6, GTSE1, GUSB, GYPA, GYPC, GYPE, H4C8, HACL1, HADH, HAPLN4, HAVCR2, HCK, HCLS1, HCN4, HCRTR1, HCST, HDC, HECTD2, HECTD4, HECW2, HERC2, HGF, HGFAC, HGH1, HIF1AN, HIPK2, HLA-B, HLA-DOA, HLA-DOB, HLA-DPA1, HLA-DQA1, HLA-DQB1, HLA-DQB2, HLA-DRB5, HMCES, HMCN1, HMCN2, HMHB1, HMX1, HNRNPA1L2, HNRNPC, HNRNPUL1, HOXC12, HOXC13, HS3ST2, HSD17B1, HSD17B3, HSD17B6, HSDL2, HSF2, HSPBAP1, HTN1, HTN3, HTR3E, HTR7, HTRA3, HYAL4, ICE1, ICOS, ID4, IFFO2, IFIH1, IFITM2, IFNA5, IFT46, IFT74, IGF2BP3, IGSF10, IKZF3, IL15, IL1B, IL9, INPP4A, INPP4B, INPP5D, INPP5E, INSYN2A, INTS1, INTS13, INTS4, IPCEF1, IQCB1, IQCF2, IQCF3, IQSEC3, IRAG1, IRF4, IRGM, IRS1, ISG20, ITGA11, ITGA8, ITGB8, ITGBL1, ITIH1, ITIH3, ITK, ITLN2, ITPR1, ITPRID1, IZUMO2, IZUMO3, JADE1, JAKMIP2, JPH1, JPH3, KCNAB1, KCNB1, KCNE4, KCNH2, KCNH7, KCNH8, KCNJ12, KCNJ8, KCNK10, KCNK9, KCNQ3, KCNS1, KCTD18, KDF1, KDM3B, KDM5B, KEL, KHDRBS1, KHDRBS2, KIAA0825, KIAA1217, KIAA1586, KIF13A, KIF4B, KIR2DL3, KIR2DL4, KLHL11, KLHL14, KLHL2, KLHL20, KLHL36, KLHL6, KLHL8, KLLN, KMT2C, KNDC1, KPNA3, KPNA6, KRABD1, KRT37, KRT38, KRT6B, KRT6C, KRT84, KRT85, KRTAP10-1, KRTAP16-1, KRTAP17-1, KRTAP2-1, KRTAP2-2, KRTAP2-3, KRTAP2-4, KRTAP29-1, KRTAP4-1, KRTAP4-2, KRTAP4-3, KRTAP4-4, KRTAP4-5, KRTAP4-6, KRTAP9-4, KRTAP9-8, LAMC1, LAMC2, LAMP1, LARP4B, LARS1, LAT2, LBP, LCE3A, LCE3B, LCN12, LDAH, LDLRAP1, LFNG, LGALS3BP, LGALS9C, LGI1, LGR5, LGSN, LHFPL2, LHFPL3, LHFPL6, LHX5, LIMS1, LIN7B, LIPE, LIPH, LIPT1, LMAN1L, LMBR1L, LNP1, LNPEP, LONP2, LOXHD1, LOXL1, LRFN3, LRGUK, LRIG3, LRMDA, LRP12, LRP1B, LRRC14B, LRRC27, LRRC30, LRRC31, LRRC34, LRRC40, LRRC61, LRRC70, LRRC75A, LRRC8B, LRRIQ4, LRRN1, LRRN4, LRRTM3, LRTM1, LSM6, LTN1, LY6K, LYPD6, MACIR, MACO1, MAFF, MAGI3, MAIP1, MALRD1, MAN2B2, MAP2, MAP2K2, MAP2K3, MAP3K19, MAPKAPK5, MAPRE2, MARS2, MATN4, MB21D2, MBL2, MBOAT2, MCCC2, MCHR1, MCRIP1, MECOM, MED1, MED10, MED30, MED7, MEGF11, MEGF8, MEGF9, MEOX1, MEPCE, MESD, METTL14, METTL22, METTL24, METTL25, METTL4, METTL6, MFAP5, MGAT4C, MGAT4D, MGMT, MGST2, MICALL1, MICALL2, MICU1, MIER2, MIX23, MKKS, MKX, MME, MOB2, MOB3B, MOGAT2, MORN4, MPC2, MPI, MPP2, MPP3, MRAP2, MRFAP1, MRPL35, MRPL46, MRPS11, MS4A15, MS4A18, MSANTD3, MTAP, MTARC2, MTFR1, MTG2, MTHFSD, MTOR, MUC12, MUC15, MUC16, MUC17, MUC2, MUC5AC, MUSTN1, MXRA7, MYBL1, MYF6, MYH14, MYLK4, MYNN, MYO10, MYO18B, MYO7B, MYOM2, MYOZ2, MYRIP, NAA20, NAALAD2, NABP1, NALCN, NAMPT, NARF, NAV2, NBAS, NBPF1, NBPF4, NBPF6, NCAN, NCKAP5, NDST1, NDST3, NEDD4, NEDD4L, NEK3, NEK4, NEK5, NELL2, NEMF, NEO1, NETO1, NEUROD1, NEUROD4, NFASC, NFKBID, NFS1, NHP2, NIFK, NIT1, NIT2, NKAIN1, NKAIN3, NKD1, NKX1-1, NKX3-2, NLK, NMNAT2, NMNAT3, NMUR2, NNT, NOD1, NOP2, NOSIP, NOVA1, NPAP1, NPAS3, NPIPA8, NPL, NPS, NPSR1, NPTN, NPY4R, NR0B2, NR1H4, NR2F1, NREP, NRSN2, NSD2, NSMCE3, NT5C2, NT5DC2, NT5DC4, NTRK3, NTS, NUDT13, NUDT16L1, NUP210, NXPH1, OGFOD3, OGFRL1, OLFM1, OPRD1, OPRM1, OR10A7, OR10C1, OR10H1, OR10H5, OR14A2, OR14K1, OR1D2, OR1D5, OR2H1, OR2H2, OR2T10, OR2T34, OR4A15, OR4A16, OR4A5, OR4C11, OR51F2, OR51S1, OR52B4, OR52B6, OR56A3, OR5B2, OR5B3, OR5H2, OR5H6, OR5K3, OR5K4, OR6C1, OR6C6, OR9A2, OR9K2, ORC5, OSBPL6, OSBPL7, OSTN, OTOA, OTOL1, P4HB, PABPC3, PACS2, PAICS, PAM, PAMR1, PANK2, PAPPA2, PAPSS1, PARD3B, PARP11, PARP14, PARP4, PARP8, PATL2, PAX1, PAX2, PBK, PBOV1, PCDH1, PCDH10, PCDH7, PCGF5, PCNX2, PCTP, PCYT1A, PDCD6IP, PDE4D, PDE4DIP, PDE5A, PDE6B, PDGFRA, PDHA2, PDILT, PDLIM1, PDPR, PDSS1, PDZK1, PEF1, PELI1, PERP, PEX16, PFDN1, PFDN2, PFDN4, PFN4, PGAP2, PGAP3, PGPEP1L, PHF2, PHF20, PHF21B, PHYHD1, PI3, PIGG, PIGN, PIK3C2G, PIK3R5, PILRA, PIWIL3, PJA2, PKD2L1, PKIA, PKIB, PLA2G6, PLAA, PLAC8L1, PLBD2, PLCD1, PLCE1, PLCL2, PLEK, PLEKHA2, PLEKHA4, PLEKHF2, PLEKHJ1, PLEKHS1, PLGLB2, PLPP5, PLPP6, PLPP7, PLSCR1, PLSCR4, PLXNA4, PNLIP, PNOC, POC1A, POC5, POLR1A, POLR2F, POLR2M, POLR3A, POM121L12, POMP, POTEI, POU1F1, POU2AF2, PPFIBP2, PPIAL4G, PPIF, PPIP5K2, PPM1L, PPP1R14A, PPP1R15A, PPP1R27, PPP1R3A, PPP2CA, PPP2R5C, PPP3CB, PPT1, PRAMEF10, PRAMEF11, PRAMEF4, PRDM2, PRELID2, PREX1, PREX2, PRKCB, PRKN, PRMT6, PROKR1, PRPF3, PRPH, PRPS1L1, PRR20A, PRR23D1, PRSS12, PRSS23, PRSS37, PSCA, PSD3, PSEN2, PSG1, PSG11, PSG2, PSG3, PSG6, PSG8, PSMD2, PSMG4, PSTK, PSTPIP2, PTCHD4, PTGDR, PTGDS, PTGIS, PTGS1, PTPN13, PTPN18, PTPN21, PTPN4, PTPRD, PTPRG, PTPRK, PTPRT, PTRHD1, PURB, PVRIG, PWWP2A, QRFP, R3HDML, RAB11A, RAB18, RAB28, RAB3GAP1, RAD23B, RAD51AP1, RALGAPA2, RALGPS1, RAP1GDS1, RARB, RASA1, RASL11B, RASSF9, RBFOX1, RBM12, RBM20, RBM27, RBM38, RBM39, RBM48, RBP1, RBPJ, RCAN2, RCC2, RCN3, RDH16, REC114, REEP1, REEP2, REG3G, RELCH, RERGL, RFC2, RFC3, RFTN2, RFX1, RGCC, RGMA, RGPD5, RGS21, RGS3, RHCG, RHOJ, RHOQ, RIGI, RIMKLA, RIMKLB, RIMS1, RIMS4, RIN2, RIOK1, RLN3, RNASEH2A, RNF152, RNF186, RNLS, ROCK1, ROMO1, RPAIN, RPE, RPF2, RPGRIP1, RPIA, RPL10L, RPL13, RPL22L1, RPL24, RPL26, RPL29, RPL38, RPP14, RPRD1A, RPRD2, RPS15A, RPS20, RPS24, RRM1, RSBN1, RSPH3, RSPO3, RSRC1, RTL6, RTN3, RUSC2, RXFP1, RYR1, S100A7A, S100A8, SACK1A, SAMD13, SAMD3, SATB2, SAYSD1, SBF1, SCAMP2, SCFD2, SCGB1C1, SCLT1, SCML4, SCN1B, SCN3B, SCN7A, SCNN1G, SCYL2, SDHA, SDHAF3, SDHC, SDK2, SDR16C5, SDR9C7, SDS, SDSL, SEC16A, SEC24D, SEC31B, SEC63, SELENOS, SEMA3C, SEMA6D, SEMA7A, SEMG1, SEMG2, SENP1, SENP2, SENP5, SEPTIN10, SERGEF, SERPINA6, SERPINB2, SERPINB7, SERPINC1, SERPINE1, SESN1, SETMAR, SFMBT1, SFRP1, SFSWAP, SFTPA2, SGCB, SGCD, SGK3, SGMS2, SGSM1, SH3BP5, SH3RF2, SH3TC1, SHISAL1, SHPK, SIDT1, SIGLEC12, SIM1, SIRAL2, SKIC3, SKP1, SLC10A6, SLC13A1, SLC14A2, SLC15A1, SLC16A10, SLC17A5, SLC17A8, SLC1A1, SLC20A1, SLC22A23, SLC24A2, SLC24A5, SLC25A16, SLC25A17, SLC25A37, SLC25A48, SLC28A2, SLC2A13, SLC2A8, SLC30A9, SLC35B4, SLC35F5, SLC35G1, SLC35G5, SLC35H1, SLC38A1, SLC38A2, SLC3A2, SLC46A2, SLC46A3, SLC47A2, SLC5A12, SLC6A11, SLC7A11, SLC7A13, SLC8B1, SLC9A1, SLCO1B3, SLCO1C1, SLCO2A1, SLIT3, SLITRK6, SLPI, SLX4IP, SMC1B, SMCO2, SMIM28, SMIM3, SMOC1, SMPD1, SNAPC4, SNTG1, SNTN, SNX13, SNX19, SNX30, SNX9, SOFU1, SOHLH2, SORBS1, SORCS1, SOSTDC1, SOX10, SOX11, SOX4, SPACDR, SPAG17, SPAM1, SPART, SPATA12, SPATA18, SPATA19, SPATA6L, SPATA7, SPATS2L, SPDYE3, SPG11, SPINT4, SPMAP2, SPMAP2L, SPOCK3, SPP1, SPR, SPRED3, SPRY2, SPSB4, SPTSSA, SQOR, SREK1, SRI, SRM, SRP72, SRSF1, SRSF3, SRSF7, SS18L1, SSNA1, SST, SSTR1, ST3GAL5, ST7L, ST8SIA5, ST8SIA6, STAB1, STAC2, STAG3, STATH, STC1, STEAP1B, STIMATE, STIMATE-MUSTN1, STK10, STK17B, STK32C, STK39, STMND1, STOML1, STOX1, STOX2, STX3, STX8, SUCNR1, SUDS3, SUGT1, SULT1B1, SULT1E1, SULT2B1, SUMO4, SUPT16H, SUSD2, SUSD3, SUSD4, SUSD6, SUZ12, SYCP1, SYNM, SYNPO2, SYT1, SYT3, SYT4, SYT8, SZRD1, TAAR1, TAAR2, TAC1, TACC2, TAFA1, TARS2, TAS2R3, TAS2R31, TAS2R4, TASOR, TAX1BP3, TBC1D19, TBC1D23, TBC1D5, TBC1D8, TBCEL, TBCK, TBX20, TBX21, TBX4, TBX5, TBXAS1, TCF7, TCF7L2, TCHP, TCN1, TECRL, TECTA, TENM2, TENM3, TENT5B, TENT5C, TEX22, TEX47, TEX51, TF, TFG, TGDS, TGFBI, THAP10, THEMIS, THNSL1, THSD1, THSD7A, TIMD4, TIMM21, TLN2, TLR5, TLR6, TM4SF19, TM9SF4, TMCO4, TMED9, TMEFF1, TMEFF2, TMEM106B, TMEM114, TMEM126B, TMEM156, TMEM158, TMEM161B, TMEM167A, TMEM178B, TMEM200A, TMEM205, TMEM223, TMEM229A, TMEM231, TMEM232, TMEM242, TMEM252, TMEM266, TMEM33, TMEM45A, TMEM53, TMEM63B, TMEM70, TMIGD2, TMTC2, TNFRSF1B, TNIK, TNRC6A, TNS3, TOP1MT, TOP2B, TOPORS, TP53I3, TP53INP2, TP53TG3D, TP63, TPBG, TPCN1, TPRN, TPSAB1, TRABD2A, TRAM1, TRAM1L1, TRAPPC9, TREH, TRHDE, TRIB3, TRIM14, TRIM42, TRIM48, TRIM6, TRIM62, TRIM69, TRIOBP, TRIP13, TRMO, TRMT10B, TRMU, TROAP, TRPM2, TRPM4, TRPM7, TRPV1, TRPV5, TRPV6, TSEN2, TSHB, TSHZ2, TSHZ3, TSLIG1, TSPAN8, TSSK3, TTC1, TTC29, TTC38, TTC9C, TTPA, TUBA1B, TUBA8, TULP4, TUSC3, TYROBP, TYRP1, UBALD2, UBASH3B, UBE2B, UBE2Q2, UBE3D, UBL7, UBP1, UBTD1, UBXN7, ULK3, ULK4, UMOD, UNC13B, UNC5B, UNC5C, UNC5CL, UNC79, UNC80, UQCC5, UROS, USP10, USP14, USP18, USP20, USP31, USP46, USP50, USPL1, UTF1, UTS2R, UVRAG, VAMP1, VAV1, VILL, VKORC1L1, VNN1, VPREB1, VPS13B, VPS36, VPS54, VRK3, VWA5B2, VWA8, VWC2, WASHC2C, WDR18, WDR3, WDR33, WDR5B, WDR72, WDR97, WFDC10B, WFDC12, WFDC13, WFDC5, WFDC9, WNT16, WNT8B, WRNIP1, WSCD1, XCL2, XIRP2, XNDC1N, XRCC4, XXYLT1, YTHDF2, ZBTB3, ZBTB34, ZBTB37, ZBTB8A, ZBTB8B, ZC2HC1A, ZCCHC24, ZCCHC4, ZCWPW1, ZDBF2, ZDHHC11, ZFAND5, ZFP37, ZFPM2, ZIC1, ZMAT4, ZNF101, ZNF106, ZNF14, ZNF18, ZNF25, ZNF28, ZNF281, ZNF287, ZNF300, ZNF302, ZNF354B, ZNF362, ZNF365, ZNF37A, ZNF385B, ZNF438, ZNF442, ZNF451, ZNF479, ZNF480, ZNF492, ZNF563, ZNF574, ZNF589, ZNF600, ZNF66, ZNF678, ZNF680, ZNF696, ZNF705G, ZNF716, ZNF721, ZNF728, ZNF732, ZNF74, ZNF765, ZNF831, ZNF99, ZNG1E, ZNG1F, ZSCAN1, ZSWIM1, ZSWIM3, ZWINT

Column: mmc2.xlsx-Table_S8-Associated_Gene_Name
Caption: rehh3 software for which we observed a normal distribution of the absolute iHS values (**Figure S9**)  Data S1. Tables S6–S11
Genes (1757): A1CF, AADACL4, AAR2, ABCA13, ABCB11, ABCC11, ABCC12, ABCC9, ABCF3, ABCG1, ABCG2, ABHD12B, ABHD14A-ACY1, ABHD6, ABI3BP, ABLIM2, ACAD10, ACAP2, ACER1, ACHE, ACKR3, ACKR5, ACLY, ACSM6, ACTBL2, ACTL8, ACTR3C, ACTRT3, ACVR1B, ACVR1C, ACVRL1, ACY3, ADAM12, ADAM22, ADAM28, ADAMDEC1, ADAMTS12, ADCY1, ADCY8, ADD2, ADGRA2, ADGRB3, ADGRE1, ADGRG7, ADI1, ADORA2A, ADRB1, ADRB3, AEBP2, AFAP1L2, AGPAT4, AGR2, AHNAK2, AHRR, AICDA, AIMP1, AK2, AKAP13, AKAP6, AKAP8, AKR1C1, ALCAM, ALDH3A2, ALDH5A1, ALKAL1, ALOX5AP, ALPI, ALX1, AMER3, ANAPC2, ANGPTL7, ANKFN1, ANKIB1, ANKRD2, ANKRD30B, ANKRD36, ANKRD36C, ANKRD54, ANO3, ANO5, ANO6, ANTXR2, ANXA10, ANXA2, AOC1, AP3D1, AP5M1, APBA1, APOBEC4, APOL2, APOL4, APOL6, ARAP2, ARAP3, ARFGEF1, ARFGEF2, ARFGEF3, ARHGAP15, ARHGAP20, ARHGAP24, ARHGAP28, ARHGAP8, ARHGDIA, ARHGEF3, ARID3B, ARL9, ARMC1, ARMH1, ARMH4, ARRDC2, AS3MT, ASAH2B, ASB18, ASB3, ASGR2, ASNS, ASXL2, ATAD2B, ATF2, ATL1, ATL3, ATP10B, ATP5MC3, ATP6V1G1, ATRNL1, AUTS2, AVPI1, AZGP1, AZI2, AZIN1, B2M, B3GALNT1, B3GALT1, B3GAT1, BAG4, BANK1, BBOF1, BDP1, BEND4, BEND5, BET1L, BICC1, BLM, BLNK, BLOC1S2, BMPER, BOK, BPNT2, BRD9, BRF2, BRINP1, BRIP1, BTBD16, BTBD6, BTC, BTN2A2, C10orf88, C12orf56, C18orf21, C18orf63, C19orf73, C1QTNF1, C1QTNF2, C1QTNF9B, C1orf115, C1orf159, C22orf23, C2CD3, C2CD4A, C2CD5, C3orf80, C4orf33, C4orf36, C4orf46, C9orf85, CAAP1, CACNA2D3, CAGE1, CALCA, CALHM6, CAMK2N2, CANT1, CAP1, CAPN11, CAPN3, CAPN8, CAPRIN1, CAPZA1, CARD11, CARTPT, CATSPERB, CATSPERE, CATSPERG, CAVIN4, CBLN1, CBLN2, CBLN4, CCDC125, CCDC169, CCDC169-SOHLH2, CCDC177, CCDC179, CCDC185, CCDC59, CCDC66, CCDC7, CCDC91, CCK, CCKAR, CCL25, CCNF, CCNT1, CCR6, CCSER1, CD101, CD109, CD160, CD300A, CD300LG, CD46, CD48, CD53, CD80, CDH12, CDH2, CDH20, CDH22, CDH23, CDH7, CDH8, CDH9, CDK12, CDK5R2, CDK6, CDNF, CEACAM18, CEACAM3, CELF5, CELSR1, CEMIP2, CENPL, CENPW, CEP128, CEP162, CERCAM, CERKL, CERS3, CFAP126, CFAP161, CFAP20DC, CFAP298, CFAP97D1, CFH, CFHR3, CGRRF1, CHEK2, CHMP4B, CHORDC1, CHRM1, CHRM3, CHST3, CHSY1, CIT, CKAP2, CKMT1A, CLASP1, CLBA1, CLCN6, CLDN17, CLEC10A, CLEC18C, CLEC6A, CLK3, CLMN, CLMP, CLN8, CLSTN2, CMC1, CNFN, CNMD, CNNM2, CNTN2, CNTN6, CNTNAP3, CNTNAP5, COA5, COCH, COL12A1, COL1A2, COL25A1, COLQ, COPG1, COPS5, COPS7A, COQ8A, CORO2A, CORO2B, COX20, COX7B2, COX7C, CPA6, CPLX3, CPNE1, CPNE7, CPPED1, CPT1A, CPZ, CRACD, CREG1, CRLF3, CRLS1, CRPPA, CRYGS, CSK, CSMD1, CSMD3, CST5, CST7, CTDP1, CTDSPL, CTDSPL2, CUL2, CUX2, CUZD1, CWH43, CYB5A, CYBC1, CYFIP2, CYP19A1, CYP1A1, CYP1A2, CYP2C19, CYP2C8, CYP8B1, DACH1, DAPK2, DCAF10, DCAF4L1, DCAF5, DCC, DCLK1, DCTN4, DCUN1D4, DCUN1D5, DDHD2, DDI1, DDO, DDX11, DDX19A, DDX6, DDX60, DEFB108B, DEFB130A, DERA, DESI2, DGAT2, DHRS7C, DHRS9, DHX8, DHX9, DIAPH3, DIO3, DKK2, DKKL1, DLEU7, DLGAP4, DLX5, DMRTA1, DNAAF5, DNAJB12, DNAJB6, DNAJC15, DNAJC9, DNM1L, DNMBP, DNMT1, DNPEP, DOCK1, DOCK9, DOK5, DOK6, DOK7, DOT1L, DPP3, DPP6, DPYSL3, DRC11, DSEL, DSG1, DST, DTNA, DTWD1, DUOX2, DUSP22, DUSP3, DUSP7, DUSP8, DYNC1I2, DYNC2H1, DZIP1, EAF1, ECD, ECEL1, ECHDC3, ECM1, ECSIT, EDN3, EEF1B2, EEF1E1, EEIG2, EFCAB6, EFHB, EFR3A, EGLN3, EHD3, EHHADH, EIF1, EIF3G, EIF3J, EIF3L, EIF4E, EIF4EBP1, EIF5A2, EIF5AL1, ELAVL2, ELMOD2, ELN, ELOVL5, EMB, ENGASE, ENPP5, ENPP6, ENTPD5, ENTR1, ENTREP1, ENTREP2, EPB41L4A, EPG5, EPHA6, EPHA7, EPHB6, ERBB2, ERCC4, EREG, ERH, ERICH6, ERP29, ERVMER34-1, ESF1, ETFBKMT, ETFDH, ETNK1, ETNPPL, ETV4, EVA1C, EXOC2, EXOSC10, EXOSC3, EXT1, EYA1, F11R, FABP2, FADS3, FAM114A1, FAM133B, FAM13A, FAM149B1, FAM153A, FAM162A, FAM168B, FAM209B, FAM219B, FAM25C, FAM3C, FAM81B, FAM90A1, FANK1, FAP, FARP1, FBXL2, FBXL7, FBXO28, FBXO42, FBXO47, FBXW2, FDX1, FERMT2, FERRY3, FEZ1, FGD2, FGD3, FGD5, FGF23, FGF6, FGF7, FGGY, FHAD1, FHOD3, FIBIN, FILIP1L, FIS1, FITM2, FJX1, FKBP5, FKBP9, FLG, FLG2, FLNB, FLRT2, FNDC9, FOXD4L1, FOXE1, FOXI2, FOXK1, FOXN2, FOXP2, FREY1, FRG1, FSD1, FSHR, FSIP1, FSTL5, FTCDNL1, FXR1, FYTTD1, GAB2, GABBR2, GABRA1, GABRA4, GABRB1, GABRG2, GADL1, GALNS, GALNT14, GALNT15, GALNT16, GALNT9, GALNTL6, GAP43, GARIN3, GARIN6, GAS2L3, GASK1A, GCA, GCC2, GCGR, GCSH, GDA, GDAP1L1, GDAP2, GFI1, GFPT2, GFRA4, GGACT, GGT5, GIMAP4, GIN1, GIT2, GJA3, GJD4, GLI2, GLIPR1, GLIPR1L2, GLP1R, GLYATL2, GMFB, GMNC, GNA12, GNA13, GNL3, GOLGA7, GOLGB1, GOLIM4, GOLM2, GPAM, GPC5, GPHRA, GPLD1, GPM6A, GPR139, GPR148, GPR17, GPR180, GPRC5C, GRIA1, GRIK2, GRIK3, GRIK5, GRIN1, GRTP1, GSDMD, GSTA1, GSTA5, GTF3C6, GTSE1, GUSB, GYPA, GYPC, GYPE, H4C8, HACL1, HADH, HAPLN4, HAVCR2, HCK, HCLS1, HCN4, HCRTR1, HCST, HDC, HECTD2, HECTD4, HECW2, HERC2, HGF, HGFAC, HGH1, HIF1AN, HIPK2, HLA-B, HLA-DOA, HLA-DOB, HLA-DPA1, HLA-DQA1, HLA-DQB1, HLA-DQB2, HLA-DRB5, HMCES, HMCN1, HMCN2, HMHB1, HMX1, HNRNPA1L2, HNRNPC, HNRNPUL1, HOXC12, HOXC13, HS3ST2, HSD17B1, HSD17B3, HSD17B6, HSDL2, HSF2, HSPBAP1, HTN1, HTN3, HTR3E, HTR7, HTRA3, HYAL4, ICE1, ICOS, ID4, IFFO2, IFIH1, IFITM2, IFNA5, IFT46, IFT74, IGF2BP3, IGSF10, IKZF3, IL15, IL1B, IL9, INPP4A, INPP4B, INPP5D, INPP5E, INSYN2A, INTS1, INTS13, INTS4, IPCEF1, IQCB1, IQCF2, IQCF3, IQSEC3, IRAG1, IRF4, IRGM, IRS1, ISG20, ITGA11, ITGA8, ITGB8, ITGBL1, ITIH1, ITIH3, ITK, ITLN2, ITPR1, ITPRID1, IZUMO2, IZUMO3, JADE1, JAKMIP2, JPH1, JPH3, KCNAB1, KCNB1, KCNE4, KCNH2, KCNH7, KCNH8, KCNJ12, KCNJ8, KCNK10, KCNK9, KCNQ3, KCNS1, KCTD18, KDF1, KDM3B, KDM5B, KEL, KHDRBS1, KHDRBS2, KIAA0825, KIAA1217, KIAA1586, KIF13A, KIF4B, KIR2DL3, KIR2DL4, KLHL11, KLHL14, KLHL2, KLHL20, KLHL36, KLHL6, KLHL8, KLLN, KMT2C, KNDC1, KPNA3, KPNA6, KRABD1, KRT37, KRT38, KRT6B, KRT6C, KRT84, KRT85, KRTAP10-1, KRTAP16-1, KRTAP17-1, KRTAP2-1, KRTAP2-2, KRTAP2-3, KRTAP2-4, KRTAP29-1, KRTAP4-1, KRTAP4-2, KRTAP4-3, KRTAP4-4, KRTAP4-5, KRTAP4-6, KRTAP9-4, KRTAP9-8, LAMC1, LAMC2, LAMP1, LARP4B, LARS1, LAT2, LBP, LCE3A, LCE3B, LCN12, LDAH, LDLRAP1, LFNG, LGALS3BP, LGALS9C, LGI1, LGR5, LGSN, LHFPL2, LHFPL3, LHFPL6, LHX5, LIMS1, LIN7B, LIPE, LIPH, LIPT1, LMAN1L, LMBR1L, LNP1, LNPEP, LONP2, LOXHD1, LOXL1, LRFN3, LRGUK, LRIG3, LRMDA, LRP12, LRP1B, LRRC14B, LRRC27, LRRC30, LRRC31, LRRC34, LRRC40, LRRC61, LRRC70, LRRC75A, LRRC8B, LRRIQ4, LRRN1, LRRN4, LRRTM3, LRTM1, LSM6, LTN1, LY6K, LYPD6, LYPD8, MACIR, MACO1, MAFF, MAGI3, MALRD1, MAN2B2, MAP2, MAP2K2, MAP2K3, MAP3K19, MAPKAPK5, MAPRE2, MARS2, MATN4, MB21D2, MBL2, MBOAT2, MCCC2, MCHR1, MCRIP1, MECOM, MED1, MED10, MED30, MED7, MEGF11, MEGF8, MEGF9, MEOX1, MEPCE, MESD, METTL14, METTL22, METTL24, METTL25, METTL4, METTL6, MFAP5, MGAT4C, MGMT, MGST2, MICALL1, MICALL2, MICU1, MIER2, MIX23, MKKS, MKX, MME, MOB2, MOB3B, MOGAT2, MORN4, MPC2, MPI, MPP2, MPP3, MRAP2, MRFAP1, MRPL35, MRPL46, MRPS11, MS4A15, MS4A18, MSANTD3, MTAP, MTFR1, MTG2, MTHFSD, MTOR, MUC12, MUC15, MUC16, MUC17, MUC2, MUC3A, MUC5AC, MUSTN1, MXRA7, MYBL1, MYF6, MYH14, MYLK4, MYNN, MYO10, MYO18B, MYO7B, MYOM2, MYOZ2, MYRIP, NAA20, NAALAD2, NABP1, NALCN, NAMPT, NARF, NAV2, NBAS, NBPF1, NBPF10, NBPF14, NBPF15, NBPF20, NBPF4, NBPF6, NBPF9, NCAN, NCKAP5, NDST1, NDST3, NEDD4, NEDD4L, NEK3, NEK4, NEK5, NELL2, NEMF, NEO1, NETO1, NEUROD1, NEUROD4, NFASC, NFKBID, NFS1, NHP2, NIFK, NIT1, NIT2, NKAIN1, NKAIN3, NKD1, NKX1-1, NKX3-2, NLK, NMNAT2, NMNAT3, NMUR2, NNT, NOD1, NOL12, NOP2, NOSIP, NOVA1, NPAP1, NPAS3, NPIPA8, NPL, NPS, NPSR1, NPTN, NPY4R, NR0B2, NR1H4, NR2F1, NREP, NRSN2, NSD2, NSMCE3, NT5C2, NT5DC2, NT5DC4, NTRK3, NTS, NUDT13, NUDT16L1, NUP210, NXPH1, OGFOD3, OGFRL1, OLFM1, OPRD1, OPRM1, OR10A7, OR10C1, OR10H1, OR10H5, OR14A2, OR14K1, OR1D2, OR1D5, OR2H1, OR2H2, OR2T10, OR2T34, OR4A15, OR4A16, OR4A5, OR4C11, OR4C16, OR51F1, OR51F2, OR51S1, OR52B4, OR52B6, OR52R1, OR56A3, OR5B2, OR5B3, OR5D13, OR5H2, OR5H6, OR5K3, OR5K4, OR6C1, OR6C6, OR9A2, OR9K2, ORC5, OSBPL6, OSBPL7, OSTN, OTOA, OTOL1, P4HB, PABPC3, PACS2, PAICS, PAM, PAMR1, PANK2, PAPPA2, PAPSS1, PARD3B, PARP11, PARP14, PARP4, PARP8, PATL2, PAX1, PAX2, PBK, PBOV1, PCDH1, PCDH10, PCDH20, PCDH7, PCGF5, PCNX2, PCTP, PCYT1A, PDCD6IP, PDE4D, PDE4DIP, PDE5A, PDE6B, PDGFRA, PDHA2, PDILT, PDLIM1, PDPR, PDSS1, PDZK1, PEF1, PELI1, PERP, PEX16, PFDN1, PFDN2, PFDN4, PFN4, PGAP2, PGAP3, PGPEP1L, PHF2, PHF20, PHF21B, PHYHD1, PI3, PIGG, PIGN, PIK3C2G, PIK3R5, PIK3R6, PILRA, PIWIL3, PJA2, PKD2L1, PKIA, PKIB, PLA2G6, PLAA, PLAC8L1, PLBD2, PLCD1, PLCE1, PLCL2, PLEK, PLEKHA2, PLEKHA4, PLEKHF2, PLEKHJ1, PLEKHS1, PLGLB2, PLPP5, PLPP6, PLPP7, PLSCR1, PLSCR4, PLXNA4, PNLIP, PNOC, POC1A, POC5, POLR1A, POLR2F, POLR2M, POLR3A, POM121L12, POMP, POTEI, POU1F1, POU2AF2, PPFIBP2, PPIAL4G, PPIF, PPIP5K2, PPM1L, PPP1R14A, PPP1R15A, PPP1R27, PPP1R3A, PPP2CA, PPP2R5C, PPP3CB, PPT1, PRAMEF10, PRAMEF22, PRAMEF4, PRDM2, PRELID2, PREX1, PREX2, PRKCB, PRKN, PRMT6, PROKR1, PRPF3, PRPH, PRPS1L1, PRR20A, PRR23D1, PRRC2B, PRSS12, PRSS23, PRSS37, PSCA, PSD3, PSEN2, PSG1, PSG11, PSG2, PSG3, PSG6, PSG8, PSMD2, PSMG4, PSTK, PSTPIP2, PTCHD4, PTGDR, PTGDS, PTGIS, PTGS1, PTPN13, PTPN18, PTPN21, PTPN4, PTPRD, PTPRG, PTPRK, PTPRT, PTRHD1, PURB, PVRIG, PWWP2A, QRFP, R3HDML, RAB11A, RAB18, RAB28, RAB3GAP1, RAD23B, RAD51AP1, RALGAPA2, RALGPS1, RAP1GDS1, RARB, RASA1, RASL11B, RASSF9, RBFOX1, RBM12, RBM20, RBM27, RBM38, RBM39, RBM48, RBP1, RBPJ, RCAN2, RCC2, RCN3, RDH16, REC114, REEP1, REEP2, REG3G, RELCH, RERGL, RFC2, RFC3, RFTN2, RFX1, RGCC, RGMA, RGPD5, RGS21, RGS3, RHCG, RHOJ, RHOQ, RIGI, RIMKLA, RIMKLB, RIMS1, RIMS4, RIN2, RIOK1, RLN3, RNASEH2A, RNF115, RNF152, RNF186, RNLS, ROCK1, ROMO1, RPAIN, RPE, RPF2, RPGRIP1, RPIA, RPL10L, RPL13, RPL22L1, RPL24, RPL26, RPL29, RPL38, RPP14, RPRD1A, RPRD2, RPS15A, RPS20, RPS24, RRM1, RSBN1, RSPH3, RSPO3, RSRC1, RTL6, RTN3, RUSC2, RXFP1, RYR1, S100A7A, S100A8, SACK1A, SAMD13, SAMD3, SATB2, SAYSD1, SBF1, SCAMP2, SCFD2, SCGB1C1, SCLT1, SCML4, SCN1B, SCN3B, SCN7A, SCNN1G, SCYL2, SDHA, SDHAF3, SDHC, SDK2, SDR16C5, SDR9C7, SDS, SDSL, SEC16A, SEC24D, SEC31B, SEC63, SELENOS, SEMA3C, SEMA6D, SEMA7A, SEMG1, SEMG2, SENP1, SENP2, SENP5, SERGEF, SERPINA6, SERPINB2, SERPINB7, SERPINC1, SERPINE1, SESN1, SETMAR, SFMBT1, SFRP1, SFSWAP, SFTPA2, SGCB, SGCD, SGK3, SGMS2, SGSM1, SH3BP5, SH3RF2, SH3TC1, SHISAL1, SHPK, SIDT1, SIGLEC12, SIM1, SIRAL2, SKIC3, SKP1, SLC10A6, SLC13A1, SLC14A2, SLC15A1, SLC16A10, SLC17A5, SLC17A8, SLC1A1, SLC20A1, SLC22A23, SLC24A2, SLC24A5, SLC25A16, SLC25A17, SLC25A37, SLC25A48, SLC28A2, SLC2A13, SLC2A8, SLC30A9, SLC35B4, SLC35F5, SLC35G1, SLC35G5, SLC35H1, SLC38A1, SLC38A2, SLC3A2, SLC46A2, SLC46A3, SLC47A2, SLC5A12, SLC6A11, SLC7A11, SLC7A13, SLC8B1, SLC9A1, SLCO1B3, SLCO1C1, SLCO2A1, SLIT3, SLITRK6, SLPI, SLX4IP, SMC1B, SMCO2, SMIM3, SMOC1, SMPD1, SNAPC4, SNTG1, SNTN, SNX13, SNX19, SNX30, SNX9, SOFU1, SOHLH2, SORBS1, SORCS1, SOSTDC1, SOX10, SOX11, SOX4, SPACDR, SPAG17, SPAM1, SPART, SPATA12, SPATA18, SPATA19, SPATA6L, SPATA7, SPATS2L, SPDYE3, SPG11, SPINT4, SPMAP2, SPMAP2L, SPOCK3, SPP1, SPR, SPRED3, SPRY2, SPSB4, SPTSSA, SQOR, SREK1, SRI, SRM, SRP72, SRSF1, SRSF3, SRSF7, SS18L1, SSNA1, SST, SSTR1, ST3GAL5, ST7L, ST8SIA5, ST8SIA6, STAB1, STAC2, STAG3, STATH, STC1, STEAP1B, STIMATE, STIMATE-MUSTN1, STK10, STK17B, STK32C, STK39, STMND1, STOML1, STOX1, STOX2, STX3, STX8, SUCNR1, SUDS3, SUGT1, SULT1B1, SULT1E1, SULT2B1, SUMO4, SUPT16H, SUSD2, SUSD3, SUSD4, SUSD6, SUZ12, SYCP1, SYNM, SYNPO2, SYT1, SYT3, SYT4, SYT8, SZRD1, TAAR1, TAAR2, TAC1, TACC2, TAFA1, TARS2, TAS2R3, TAS2R31, TAS2R4, TASOR, TAX1BP3, TBC1D19, TBC1D23, TBC1D3F, TBC1D5, TBC1D8, TBCEL, TBCK, TBX20, TBX21, TBX4, TBX5, TBXAS1, TCF7, TCF7L2, TCHP, TCN1, TECRL, TECTA, TENM2, TENM3, TENT5B, TENT5C, TEX22, TEX47, TF, TFG, TGDS, TGFBI, THAP10, THEMIS, THNSL1, THSD1, THSD7A, TIMD4, TIMM21, TLN2, TLR5, TLR6, TM4SF19, TM9SF4, TMCO4, TMED9, TMEFF1, TMEFF2, TMEM106B, TMEM114, TMEM126B, TMEM156, TMEM158, TMEM161B, TMEM167A, TMEM178B, TMEM200A, TMEM205, TMEM223, TMEM229A, TMEM231, TMEM232, TMEM242, TMEM252, TMEM266, TMEM33, TMEM45A, TMEM53, TMEM63B, TMEM70, TMIGD2, TMTC2, TNFRSF1B, TNIK, TNRC6A, TNS3, TOP1MT, TOP2B, TOPORS, TP53I3, TP53INP2, TP53TG3D, TP63, TPBG, TPCN1, TPRN, TPSAB1, TPTE, TRABD2A, TRAM1, TRAM1L1, TRAPPC9, TREH, TRHDE, TRIB3, TRIM14, TRIM42, TRIM48, TRIM6, TRIM62, TRIM69, TRIOBP, TRIP13, TRMO, TRMT10B, TRMU, TROAP, TRPM2, TRPM4, TRPM7, TRPV1, TRPV5, TRPV6, TSEN2, TSHB, TSHZ2, TSHZ3, TSLIG1, TSPAN8, TSSK3, TTC1, TTC29, TTC38, TTC9C, TTPA, TUBA1B, TUBA8, TULP4, TUSC3, TYROBP, TYRP1, UBALD2, UBASH3B, UBE2B, UBE2Q2, UBE3D, UBL7, UBP1, UBTD1, UBXN7, UGT2A1, ULK3, ULK4, UMOD, UNC13B, UNC5B, UNC5C, UNC5CL, UNC79, UNC80, UQCC5, UROS, USP10, USP14, USP18, USP20, USP31, USP46, USP50, USPL1, UTF1, UTS2R, UVRAG, VAMP1, VAV1, VILL, VKORC1L1, VNN1, VPREB1, VPS13B, VPS36, VPS54, VRK3, VWA5B2, VWA8, VWC2, WASHC2C, WDR18, WDR3, WDR33, WDR5B, WDR72, WDR97, WFDC10B, WFDC12, WFDC13, WFDC5, WFDC9, WNT16, WNT8B, WRNIP1, WSCD1, XCL2, XIRP2, XRCC4, XXYLT1, YTHDF2, ZBTB3, ZBTB34, ZBTB37, ZBTB8A, ZBTB8B, ZC2HC1A, ZCCHC24, ZCCHC4, ZCWPW1, ZDBF2, ZDHHC11, ZFAND5, ZFP37, ZFPM2, ZIC1, ZMAT4, ZNF101, ZNF106, ZNF14, ZNF18, ZNF2, ZNF25, ZNF28, ZNF281, ZNF287, ZNF300, ZNF302, ZNF354B, ZNF362, ZNF365, ZNF37A, ZNF385B, ZNF438, ZNF442, ZNF451, ZNF479, ZNF480, ZNF492, ZNF563, ZNF574, ZNF589, ZNF600, ZNF66, ZNF678, ZNF680, ZNF696, ZNF705G, ZNF716, ZNF721, ZNF728, ZNF732, ZNF74, ZNF765, ZNF831, ZNF99, ZNG1E, ZNG1F, ZSCAN1, ZSWIM1, ZSWIM3, ZWINT
